Paper: PMC11724466
Gene lists read by software from the paper's tables and supplementary files (Rummagene). Names were converted to human gene symbols, whatever the organism studied; row order is not kept.

Column: 13046_2024_3270_MOESM8_ESM.xlsx-Sheet1-Unnamed_1
Genes (24): ART3, ITGB1, NOTCH1, IGF2, POU3F2, AXL, VCAN, NOTCH3, EN1, MYB, AURKA, SOX8, FOXM1, SOX4, GABRP, KIT, MYC, POLD1, IGFBP2, RUNX1, ITGA9, FNDC1, BCL2, MYBL1

Column: 13046_2024_3270_MOESM11_ESM.xlsx-Sheet1-Gene
Genes (19): ATM, P4HB, PAK1, CBL, APEX1, PAK2, NCOA1, UBE2I, KAT2A, PRMT5, WRN, LRRK2, ADAM10, KSR1, PPP1CA, ADAM17, RPS6KA2, BLM, BUB1B

Column: 13046_2024_3270_MOESM12_ESM.xlsx-Sheet1-Methyltransferase_Assay_Services_Reaction_Biology
Genes (23): SETD2, NSD1, SUV39H2, ASH1L, SETD7, DNMT1, CARM1, NTMT1, KMT5A, NTMT2, PRMT6, PRMT1, SUV39H1, PRDM9, NSD3, PRMT8, METTL21A, SMYD2, NSD2, SMYD1, PRMT7, DOT1L, PRMT3

Column: 13046_2024_3270_MOESM12_ESM.xlsx-Sheet1-Unnamed_1
Genes (26): SETD2, KMT5B, DNMT1, NTMT1, SUV39H2, PRMT1, PRMT3, PRDM9, SUV39H1, KMT2D, SETD7, SETD1B, KMT5A, KMT2B, NTMT2, NSD1, SMYD1, KMT2C, PRMT8, PRMT6, SMYD2, NSD3, KMT2A, PRMT7, CARM1, ASH1L

Column: 13046_2024_3270_MOESM13_ESM.xlsx-Sheet1-Gene
Genes (2054): ARVCF, ELOVL7, H3C13, PCDH19, CITED4, AFG2B, OR2L2, F2RL1, DDX52, NUDT21, NWD2, NXT1, NUDT10, FSD1, ABITRAM, TMEM54, SLC13A4, ARNT2, PAFAH1B3, PAK1IP1, NLGN1, RORB, MPZL1, PMEPA1, ANKRD1, TAFA5, OPRD1, RNF227, TIMM9, PIMREG, CNIH3, SERPINA1, NCS1, SLC25A13, SEMA6D, ZNF135, ELOVL2, SGCA, DUOX2, RRP15, ERI2, SPIRE1, ZNF322, POU2F3, FAM229B, ZNF84, RAB25, MED31, H1-0, SLC6A9, PITX2, SYT12, PTPRZ1, GTSE1, CCDC34, PRAF2, SNRNP70, H4C5, DNAJA1, ELOB, JUND, H2BC14, PLAAT5, KIAA1549, BCL7A, CBLC, LRRTM2, C1QL3, DIAPH3, UBQLN4, ZNF582, FST, GTF2H2C, SULT4A1, RPL39, GPR63, PTPN20, C8orf76, BRICD5, GOLM1, MMP11, DYRK1B, DNAJC22, MYB, SACK1D, KCNJ8, FAM178B, IL23A, KCNQ2, DNAJC18, LYPD5, PCDHGB1, ITPRID1, CATSPERE, GPR173, KRT78, MRPL9, CNTN5, NANP, FAM171A1, ZC4H2, PLRG1, EEF1A2, SHC4, MINDY4, POLR2K, NPHP1, R3HDM1, MPHOSPH9, ETV3L, PIK3C2G, CYP2J2, CENPF, SNAI2, TUBGCP5, SLC25A5, DRC11, CENPO, NTRK3, DHX40, C1orf226, C14orf132, PTX3, COQ3, POTEE, TWNK, C7, MAD2L1, THEMIS2, SDC1, PTEN, RPTN, TMEM213, PDK4, BDH1, PBK, ZNF556, RPS27, DRD2, LGR6, MARVELD2, LRRC4C, EIF5A2, SYNE1, H3C7, ZNF93, TEDDM1, GPN3, TMEM237, ZSWIM3, DNTTIP1, GINS1, SNURF, SLFN12L, P2RY13, DQX1, MYL3, HPRT1, PGC, PPP2R2C, ENOX2, TXNRD3, STEAP3, CFAP210, NAPSA, ORC6, NENF, WDR35, PSMB3, MORF4L2, PRRX2, ONECUT2, KCNC3, ZWINT, GARIN6, IER5L, AKAP7, TRMT61B, NAP1L3, ATP7B, DACT2, UBE2T, NT5M, COA4, H2BC15, PRLR, HGD, CGREF1, SMLR1, WDCP, C12orf56, LMX1B, ENPP5, UBAP2, FGF1, STK32A, ZBED11, SLC10A5, FAP, PFN4, RPL34, MDFI, TMEM69, CNTNAP5, ZNF738, KCNS3, CYP19A1, JPH1, SACK1H, CNTF, SAA1, KCNH1, RNF212, DUOXA1, LRP4, GOLGA6L9, B3GNT4, RAD51AP1, FIGNL1, LHFPL4, HS6ST1, ZNF98, GALNTL6, ZBTB6, FIBIN, ORC1, HENMT1, RHOBTB1, GNAT2, CDH2, CYP27C1, MNS1, XXYLT1, PIN4, DDIT3, PBOV1, RIDA, RCOR2, PAX3, SCHIP1, H2BC9, CRACR2A, IKZF1, SP140, IRF1, ADI1, PLA2G4B, COLEC11, SLC39A6, PRDX4, FBXW9, CNNM1, FGF2, H3C11, SUV39H2, TMPRSS11D, HUNK, TUBA1B, PARVG, GPR21, EBPL, CD6, PCDHB13, TMC6, NEFL, BEX4, MYEOV, FNDC1, CAPN5, LAGE3, IMPG1, CFAP57, CRYZL2P-SEC16B, FOXC2, ANXA4, KCNIP4, FAM171A2, JAM3, DBF4B, SLC25A10, MAGOH, PPME1, FHAD1, SEPTIN3, TSFM, IGFL4, ATP2A3, CHRNB2, KIF11, OXTR, HSD17B2, TERT, SHCBP1, BCL2A1, IRX1, WASF1, LZTFL1, DACT3, ARHGAP4, GJB2, COPRS, PHYHIPL, GPR27, ITGB6, ANXA8, CASTOR2, TIGD2, LANCL3, TMEM231, CSMD1, DPYSL5, ATF7, SLC16A2, CA3, ARHGAP8, REXO4, KCNV2, DSG2, TBPL1, LRRC15, ALB, UCHL3, AP1S1, PNMA2, ZNF730, ZNF454, TADA1, NKD2, CCDC74A, APLN, RAB40A, TFAP2A, CDCA8, TMEM158, OSR1, H3C12, DCX, ELP5, CSTF3, TBL1Y, COL8A2, NOS1AP, PHF5A, ABHD12B, PGM2L1, RGS22, PFN2, ZNF385C, ZBTB26, RPL32, TSPAN2, C5orf46, ACTR3B, CCNB1IP1, POU3F2, SLC26A4, PRR15L, STMN2, GJB3, SYCP2L, GRIA2, ZNF397, ZNF724, SNRPD1, SPDYE1, LRIT3, ARHGEF18, MAP6, H2BC8, CEMIP2, GLYATL2, METTL9, EPHA7, TNS1, GUCY1A1, ENTPD2, TUBB2A, DCDC1, DDAH1, RPP40, AMACR, MT1F, AQP4, MAMLD1, ELAVL4, MLC1, IRF4, MRPL3, SLC16A4, SOWAHB, ARK2C, HBS1L, TRIP6, PPP1R16B, PDE6A, ITGA9, GNB4, SNX7, SHANK1, BBOX1, NIBAN3, GRHL1, RFLNA, FRS2, NEIL3, HMGA2, RBP2, KCNS2, WNK3, FOSL1, THRSP, ZNF205, DIRAS3, DCAF17, CDK4, CETN3, CCDC43, IGSF3, MISFA, SPAAR, KRT6C, RBMX2, PGLYRP1, MRPL12, PNMA8B, KLHDC10, H3C3, LDHB, ZSWIM4, ZNF354B, LRRC8D, NECAB1, SGO2, CFAP276, SYCE2, QTGAL, PABPC4L, CKAP2, CHRNA5, NPM3, RRH, ADH6, SEL1L3, RBBP8NL, GSTCD, ZNF770, VSTM2L, KIF15, EFNA5, ZNF727, MYCN, GNRH1, AGFG2, ZC3HAV1L, H4C9, KAT6B, SSX2IP, NEO1, ALKBH2, NIPSNAP2, ZNF232, SAMD5, ZNF33B, ZNF837, ZNF239, FBXO5, SMDT1, UBE2E3, RHOH, REC8, LRRC9, DCLRE1B, PCDHB3, CBY1, ZBED8, MFGE8, NGRN, USP27X, ZNF677, MRPL35, EXTL2, IL7R, PHOSPHO2, CDH8, ZNF711, ZNF99, ASTN1, TESMIN, TOP2A, PSENEN, PRRG2, ZSCAN23, CDR2L, SLC44A1, RPL22L1, TSC22D3, ADGRL1, UBE2V2, HMGN5, CACHD1, MYH2, CPAP, LOC112694756, SPRR1A, SNRPE, HACD2, ALKBH6, IMMP1L, DENR, APCDD1, LDLRAP1, CHCHD2, RPUSD2, POLB, FANK1, GSTA4, KLK7, CEP15, MGST1, ZNF497, GLRA3, FOXI3, ADAM19, KCTD16, ADAM21, ZFP36, NME7, RHOC, CNGA1, KLHDC8A, H2BC10, DAD1, EFNB2, DSG4, DRG1, ATP6V1B1, HEY2, SCNN1G, UCN2, ASS1, MAIP1, HLA-E, DTX3, HSPBP1, FAM76A, TCIRG1, BOLA1, SHISA2, CHD1L, CNOT6, ERI3, RPL15, WDR88, POSTN, TMEM17, LAMA1, KCNG1, MRPL11, RIMBP2, RAB3B, HRK, RAB11A, ATAD3C, SPDYE17, ZNF428, RIN1, TTC39A, ATP8B4, MFSD6L, ROR2, NEDD4, H2AC14, STMN1, DAB1, SLITRK6, KNSTRN, PCDHB16, RPS7, SPACA9, SMIM10L2A, NDC80, CFAP68, TNFRSF19, IFT52, CROT, C2CD4D, EFR3B, ZNF697, TBC1D2, PDZK1, ACBD7, SYNDIG1, PCYT1B, YWHAE, ABO, KLRG2, CHAC2, PRMT5, KIF2C, ELOVL6, GPR85, B4GALNT4, CARD11, PSMC3IP, CAD, CDC45, EMILIN3, GABRG3, H2AC13, PCDHAC2, CCDC136, OLFM4, ADPRHL1, WNT8B, NLGN4X, LSM14A, H3C2, CENPV, EXO5, GXYLT2, TRIAP1, MAPK4, KIF23, H2BC11, HSBP1, SACK1A, HORMAD1, SLC35D2, INSM1, SLC25A17, CST5, RSPH9, FGF14, DNAJC6, PPA1, JPH4, CDC7, PCDHB14, COMMD2, ESCO2, METAP2, ADH4, CCNB1, SPHKAP, LRRTM4, FOSB, LRP6, PLPP2, BMPR1B, TTLL1, SOX2, RANBP17, CELF4, SCAMP5, SVOPL, CLEC10A, APOO, WDFY2, IFNK, ASIC1, EXTL1, RGS7BP, ZNF831, CRISPLD1, UNC80, MYT1L, ZNF579, CKS1B, ZMPSTE24, ZNF627, CPAMD8, RPGRIP1L, AGPAT5, MAP2, POMGNT2, VPS33B, LSM11, LIPF, SNORC, NBN, AKR1B1, DNAL4, IFT81, SUV39H1, LPAR4, ABCA12, COA6, ACRBP, ARC, AURKB, PATE4, ZC2HC1A, RFC5, TBX1, PLEC, CEBPG, AMH, IRF6, FBN3, NAALAD2, AXL, THOC7, SYNE3, SPRR3, LIPJ, CADM4, ZNF71, CCDC88B, PON3, UTP14A, ATP13A5, MSI1, SPAG8, MSLN, HNF4G, P2RX3, CDC25C, SIDT1, DNAAF11, VSIR, PTGS1, ZMYM3, HAND2, ADAMTS19, PSAPL1, GRIN2D, PCDHB4, PCDHB12, LAPTM4B, VCF2, FJX1, DOC2A, ATAT1, PLEKHG4B, BRCA1, SYT1, CCND1, C15orf61, HELZ2, ZFP36L2, SLC38A3, TCEANC2, SYNPO2L, UCK2, CHCHD6, H2AC11, GJC1, CARMIL3, OGDHL, MEX3A, EEF1AKMT3, PI15, TUBA1A, BEX2, RNF182, INHBB, C6orf163, SEMA3E, BBLN, ALKAL2, GINS3, ZNF713, PAIP1, PEG3, CHRM2, INPP5D, CKLF, H4C4, PLCG2, CRTAC1, HOMER3, ATP6V1E1, NOB1, GFAP, STUM, ZNF578, CCN3, STK10, ZNF285, ZAP70, PDE3B, FAHD1, ZNF443, OSBPL10, TLCD5, SNX12, HHIP, SAPCD2, LRRC3B, TSPAN10, SHANK2, MMP20, FKBP7, ENC1, H2BC4, E2F1, VLDLR, XRCC2, SEC61G, NT5C3B, GLIPR1L2, LANCL1, RACGAP1, CA1, TWSG1, EXT1, CENPK, ZNF174, RRM2, DOCK2, RABL2A, APBA1, SLCO4C1, KIF3C, NCAN, MEIS3, THG1L, CKMT1A, SMIM10L2B, PLCH1, CD74, ATP5MK, H4C6, NEFH, UBR7, IL17RC, PAQR4, KCTD15, NSDHL, ZFHX2, NME1, ZNF667, KIF18B, GABRG2, TTBK1, CENPE, CYBA, STXBP5L, RTN4R, TYMS, SCG3, PPP1R14B, LMO3, KIF14, CDH7, ENO4, CHGB, EEF1B2, PARS2, VDAC2, MFAP2, MIDEAS, GALNT17, SLC1A6, RNF128, H2BC17, RNF175, ACACB, H3C8, AQP6, TTK, PRPF39, GJB6, EDA2R, SF3B6, MATN1, WASF3, YEATS4, H2AC8, ZBTB16, SLC27A6, QPCT, POU4F1, KRT19, FBLIM1, CXADR, HMGB3, H2AC15, SIX2, CIART, METTL1, CRIPT, INTU, ALOX12B, CLDN12, SACK1B, TRANK1, FOXA1, EPGN, GRM8, PIGK, SIX5, SDF2L1, ILF2, TCAF1, HMMR, SERPINB2, CLBA1, PON1, SIM1, FLRT3, MEIOC, TFAP2B, CDKL2, DNAJB7, MBOAT7, HP, IFT22, SRR, ZNF74, TFB2M, MALSU1, KAT2B, GPC6, CDC6, RAD51AP2, IGDCC4, FUT9, ARPC1A, GPC4, GPM6B, PCGF2, ZNF485, PTPRN, PCDHA4, NOX4, TTYH1, SYT8, APBB2, KIF20A, SPC24, NUDT11, ACTA1, NKAIN1, LRRK2, CCP110, PNMA8A, COMP, AP1M2, RASGRP2, TLX1, SIM2, CD164L2, GINS2, ANKS1B, CST1, MT1E, TM4SF1, TUBB2B, STPG4, DCC, GRAMD2A, PRR36, C18orf21, MEA1, CRACD, PCDHA11, ECHDC3, MZT1, KCNJ9, KRT23, CCDC148, CLU, DPEP2, PFDN4, ITGBL1, PLEKHG4, PGRMC1, H3C15, NALCN, LZTS1, PIGZ, TRIM45, PSMB6, COA3, CNIH2, RTN4RL1, IGFL2, TMEM98, PFDN2, HES1, DLK1, DPP6, MCM8, FXYD3, MGP, NOXRED1, ZDHHC15, DPP10, CCDC110, FSTL4, CTNND2, CDKL3, SHF, RIPOR2, GREB1, LYG1, SLC35F1, FAM220A, THEM5, JPT2, KHDRBS3, SEMA4D, EIF5A, PXDN, ZNF257, UBA7, SOX1, BGN, CTXN1, ESRP1, NGEF, KIF5A, CENPH, CTNNA2, NDUFB6, H2AC4, EGFL7, FAM181B, TECPR1, ZNF695, YPEL4, TMEM198, DKK2, GGPS1, LIN28B, SBSN, PIEZO2, TMEM278, ERLN, DOCK8, GALNT13, STIL, DTD2, GLP1R, MYH1, LOXL3, TRMT5, BEND3, NRARP, ZNF669, TRUB1, MRPS18B, ITGA2, KIRREL3, RPGR, PAX1, CAP2, OR7C1, FOLH1, CDK5, CSDC2, MGME1, LPAR3, PNCK, DSCC1, CPXM1, EN1, C6orf141, ESD, CLDN4, ISG20, ZNF124, UPK1B, BEX3, FZD7, NUTF2, PTPRD, WNT3A, CPS1, MAPK8IP2, CBX2, REL, THBS4, NTAN1, ZNF367, CORO1A, NETO2, PITPNM2, COX5A, NRCAM, POLQ, KIAA1549L, HSH2D, RNASEH1, APEX1, FABP7, LRRC37A2, PLS1, PRTFDC1, CDH4, SMPDL3A, ST6GALNAC5, KRT81, MRPS31, KCNIP3, ADAMTS18, RPL27, TMCC2, ZNF286A, SEZ6L2, APCDD1L, FNBP1L, SRFBP1, ESM1, FGFR2, SLC13A3, PRKCH, TRABD, PYCR1, SOSTDC1, C2orf15, ZAN, HECW1, RNASET2, RUNX3, DAGLA, FOLR1, BDNF, UCHL1, COL8A1, IGFBP2, UBTD1, MLIP, C10orf90, HSF2, MCTS1, PKIB, PWP2, VWDE, TMEM254, PCDHA9, DNAJC8, TSPYL5, HDIP1, BEX1, PKMYT1, CFAP43, H3C1, ZNF684, KIFC1, TMC4, ZBED3, H4C3, S100A2, PPP1R14C, DGKA, IZUMO1, CD40, RNF43, NME5, PRKCB, NLE1, IRX6, RAMP1, FAM110C, PSRC1, C14orf39, IL4R, LRRC42, PTPN5, PYGL, MUC15, SLC28A3, ARL2, RNF222, SCUBE3, MIX23, NXT2, SOX10, CD207, H4C13, PRMT6, DLGAP1, KLC3, FBXW12, PGAP4, PTPRT, SPIN2A, BTC, GASK1A, TMC8, LRRIQ1, EXOSC9, EHF, CDC25A, KCNJ5, CDKN2A, GRB7, FOXL1, TCEAL2, FAM161A, TMEM59L, SMIM10, CENPM, HOXC4, RCN2, SLC52A1, GPR82, ILDR1, AKNA, ZNF595, SOX9, EZH2, SPTSSA, ELL2, ID4, TUBG1, KIF1A, PCDHB9, KLF2, AADAT, RASD2, MAB21L4, RAB23, FAM78B, TIMM23B, NR4A1, CALML5, MDK, ARHGEF11, GPX8, KRT10, ZRANB3, PINLYP, MEX3D, NBDY, ANKRD13B, PER1, EVA1A, HOXC8, DIRAS1, PCDHA10, ARHGEF19, DNAH2, ZDHHC4, PLPBP, KCNH7, GYG2, PDCL3, USP49, ITGA4, ALDH8A1, CDK1, TFF3, PIGU, GPR158, MPPED2, ADGRV1, TUBA8, DCTPP1, MIS18A, TMEM186, SLC2A3, P4HA3, SPTSSB, TMEM40, SUPT3H, NREP, RASSF5, GPRASP2, CTF1, OCLN, LOX, KIF4A, KRT17, VIT, DUSP12, FAM227A, FOS, MRPL51, CALU, CDC5L, KLHL6, CATSPERT, ACSM1, ADAM32, EFNA1, NEURL3, GLCE, GK5, HDAC9, MIA, EPHX4, KCNA2, GABPA, HES6, SERPINB5, ANKRD61, NRG2, FZD2, PAK4, PDP2, PAK6, MEX3B, MB, RASSF10, PTH2R, ADAM11, USP54, DEPDC1, CIBAR1, OR2L3, SDHAF3, CIMIP2C, CTPS2, ACTR10, CCDC77, ART3, SERTAD4, VAX2, SVBP, EDAR, ST8SIA6, CLEC4F, COL23A1, BAMBI, FAM174A, STK17B, HOXC6, GLI2, DLX3, ZIC1, GPR12, SMS, AIF1L, BTBD7, MT1X, PSD4, FRG1, TLCD3A, H3C10, FOXO3B, GNB3, PRSS22, CDCA2, FGA, ZNF112, TMEM97, H2BC6, ACTG2, LY6D, TRIP13, ANKRD44, FSD2, ABI3BP, LDLRAD3, CLDN10, NDUFB8, CACNG4, DPF1, LSM12, TAS2R3, TCEAL9, SCGB3A2, MAGEH1, IL17RE, ATP5F1B, PCDHB7, ARHGEF1, CYP7B1, HAUS6, NIPA1, MTX2, H2BC18, MAPK6, RTL8A, B3GALT5, KDF1, RPS18, JUN, SLC52A3, SPATA7, SV2A, PRSS37, ZKSCAN3, LNPK, NOP53, NDUFA6, CA8, NCAM2, RASL10B, GGCT, SAA2, LRRC61, PTPRU, GMPR, TEDC2, CHEK1, CERCAM, COPG2, CHSY3, FERMT1, MARCHF5, DLG5, TRIM58, CCDC62, SCML2, LHFPL1, LYPD6, NT5DC3, IVL, PRAME, ARMH4, NCAPG, SOX11, EFNA4, KNL1, CKS2, SORCS2, H2AJ, RERG, ITGB8, C5orf34, HES2, KIF26B, TENT5B, SDR42E1, RTKN, TRIM16, AKAP3, PROM1, GRPEL2, MRPL45, ADAMTS13, MRPL22, CHODL, STAC2, COMMD6, BCL9, CLPX, FBXO8, MEMO1, ZNF280C, SLC23A3, MMP7, IGSF5, PEX11B, MAML1, BSG, DTL, SHLD3, SIGLEC1, COL2A1, GLRX5, SPDL1, TNNI2, LHX6, H2AC12, EIF6, UGT8, LINGO1, WFDC2, TMEM238, EPCAM, C22orf23, KIF18A, ARF5, FAXC, SCG2, IL36R, SNAPC2, ANKRD53, MKNK2, PCDHA5, IGFBPL1, PTPRK, CSTF2, ADORA2B, SEPTIN4, H2AC25, CABYR, BTG3, SORCS3, TIPRL, KLHL32, XKR7, PCSK1N, KCNJ13, ALG3, SBK1, CHMP4C, SMOX, ATAD1, CELF5, GAREM2, PCBP4, MTMR11, ASPM, EDIL3, EPHA1, CTNNAL1, PTPRC, CDCA5, KLHL13, DNALI1, TPX2, PRRG3, CNFN, TMX2, GTF2H1, GLYATL1, E2F8, GLIS2, CMBL, BIRC5, ZFP37, CCDC158, MED20, VPS37D, DLX2, SRRM4, LDHA, MTFMT, MMD, MRPL13, APBA2, PRPF40A, ASNS, ASAH2, EME1, TRIL, SSC4D, RPS24, DUOXA2, CTDSPL, CELF3, BRCC3, CADPS, KLHL11, ITGB2, MCM10, ZNF20, SYT16, ADAMTS16, SMPDL3B, VSTM2A, CLXN, XIRP2, CHRNA3, ARHGAP9, SLC34A2, TFAP2C, LUZP2, CHI3L1, NTSR1, CCT2, EEF1AKMT1, NTF4, RAD54B, KCND2, MAST1, ATP5PF, CENPU, SPIN4, LSM1, ATP5MC3, DIPK1C, MCM4, NPNT, NLGN2, H2BC13, DGKB, METTL27, SLC35F3, H3C6, H1-5, HRCT1, IGSF9, ANKRD65, RHD, INSYN1, DNAAF1, ANLN, PAQR5, FANCF, GMFB, KGD4, NEUROD2, SP100, TMEM45A, SPRR2A, PHF21B, RPS15, GLIPR1L1, PHACTR3, CSMD3, OR13G1, TTC8, OSTC, DUSP1, TRAPPC2, LIN9, CDC14B, NEK11, SLC12A1, CEP20, DCTN6, GNPDA2, FGD1, KANK4, KLHL23, TRPV6, RBM8A, PLPPR5, UQCRHL, DSG1, BMP7, MAMDC2, TSPAN1, VWF, TAS2R5, CNIH1, CKAP2L, CDK6, ALKBH1, PRSS48, MYH7, SLC25A48, USP43, CCDC169, ZNF883, PEX5L, ZBTB8B, ZNRD2, CCDC14, SAC3D1, SOCS7, ZIC2, RNF5, PEX11A, EFHD1, TEX14, CLDN8, TMEM100, NIPA2, KLHL31, FREM2, TMEM200C, TDRD12, ERC2, ZNF620, PIR, B4GAT1, H2AZ1, PIGC, CCZ1, FCGR3A, TMEM201, FGF17, CKM, CUEDC2, KRT15, STON2, MLLT11, ASPN, DCT, BRINP1, CYP1B1, NUP35, CPA1, NEK2, MOV10L1, CIMAP3, SYN2, LCP1, PODXL2, TARBP2, POTEF, ANXA8L1, SH2D5, PLK4, EIF4EBP1, RAD51, TUBB, AJUBA, SCRN3, POU2AF1, NRG3, LRRC20, ARHGEF5, RIMS2, PKP1, SH3PXD2B, FANCB, CCDC196, NECTIN4, GLO1, MUCL1, PCP2, MYBPC1, CXXC4, UNC5C, PADI2, FNDC10, SDS, IRX3, IGF2R, USP30, CEP170, LOC102724250, CACNA1B, DRAXIN, MYEF2, LRP3, DUSP26, IGF2, SCN5A, VAV1, STAB1, CGN, AURKA, MRPS21, CTTNBP2NL, MZT2B, PDE9A, ATP5PD, EGR1, ST8SIA2, CLDN1, UNC5D, CCDC25, CDK2AP1, KIT, SALL4, STMP1, IRX2, CENPQ, RHBDF2, EXO1, SMIM38, SUGCT, NOTCH2NLA, PGAP1, MFAP3L, RARG, UBE3D, ARL15, KIF5C, KYAT1, KLK10, PCDHB10, CCDC8, DLX1, VKORC1, SLC5A4, RTL6, RHOV, TSPYL2, GAS2, PCDHB5, ZNF22, PVRIG, AP3B2, TEX30, ADORA1, ARHGEF26, DCP1B, JAK3, ADAMTS20, PITPNM1, HJURP, OR2L5, PPP1R12C, BUB1B, FBXO27, ACMSD, PEDS1, COL9A1, CIITA, SPRED1, SMIM18, RIMS4, SHPK, KLK13, DDIAS, LIN7B, RIPK4, GPRIN2, CRABP2, CHRM1, MTRFR, PCDHA3, RANBP1, MTCH2, NPIPB12, MAT1A, DBNDD1, UBE2C, FGF9, PEG10, EPHB3, TMEM25, KCNK5, KIF12, H2AC16, EHHADH, SSBP1, CDH13, RIMKLA, ELAVL3, VBP1, GCAT, SCRG1, KRT77, MYH14, SULT1C4, MFAP1, B3GALNT2, GGH, REEP2, ARR3, ST6GAL2, TMEM125, WDFY4, ATP5MC1, RWDD3, PRRG1, GRIN2A, YPEL1, SLC6A15, CHADL, MARCKSL1, PRSS16, CHAMP1, CDT1, H2BC3, LRAT, WIF1, TLE6, FAHD2B, SLC6A14, NSA2, ZNF214, SHISAL1, ABR, WSCD2, SAMD13, BHMT, CYP2S1, MSX1, KRT16, DPP4, SPAG17, SKA3, GPR137B, ST8SIA3, CLEC5A, CLP1, MPPED1, ELF5, C17orf67, UPP2, IGLON5, HEY1, OAS1, MEST, KCNN2, SETMAR, CLUL1, CAMKV, ROPN1B, HS6ST2, CATSPERB, GABRP, PSAT1, NPTX2, MACIR, EFNA3, SIX3, CPLX2, PHLDA3, MFHAS1, TNFAIP2, TBX3, MORN2, NCMAP, ZBTB5, CCT7, OTX1, TRIB3, RPL38, ETV4, IGSF1, RNF26, RNF113B, KBTBD6, THAP10, ARHGAP45, CCNJL, MTHFD1L, MUC4, RITA1, NDUFS3, CDPF1, GTF3C6, COBL, PCDHB11, SEZ6L, TMPRSS3, TIPE2, MATCAP2, GNA15, WNT7B, EFNB3, FGD3, RMI1, AZGP1, LRRN1, PGM1, EIF2S3B, SPATA12, YWHAH, RND2, IGF2BP1, SLC29A4, CLDN3, IL17RD, SLC25A24, RPS25, CKMT1B, PALB2, NKAIN3, NDUFS5, SERPINA3, PCDHB2, OVCH2, PDC, VN1R1, TRO, EDN3, RAC3, BEGAIN, CDCA4, ERLIN1, OLFM2, SUMO2, HAPLN1, CD22, SYNC, TP73, ABCA13, TIMM8A, CLVS2, AARD, TUSC1, FZD1, PLAC8L1, VCAN, ZNF774, CLSPN, PCLAF, E2F7, TRAM1L1, UQCR10, BEND6, DLX4, SRRM5, EIF1AY, SOX4, MAPK8IP1, POU3F3, PPIC, LRATD1, H2BC7, TEAD4, MIMS2, HOMER1, CEP55, NRG1, SYT14, TBX19, ERRFI1, DLX5, TMPRSS5, TMEM161B, PDGFA, FCRL5, IRX4, PHOX2B, INHBA, RPS21, CCDC144A, KCNIP1, FGG, KRT6B, LRP12, H4C1, NOMO1, ALDH3B2, PDZK1IP1, CAV1, TWIST1, VTCN1, ZIM2, TEAD1, COL11A1, TUSC3, PPM1E, ACVR2B, GRHL3, NGF, KCTD19, L1TD1, RYBP, POGLUT2, GAP43, SCOC, SIX4, GTF2H2, TULP1, ATCAY, CES3, CAVIN4, ADRA2C, STYK1, PLXDC2, GLRB, B4GALNT1, BFAR, IL17RB, FAT1, GPR137C, PROSER2, DSC3, FLG2, NCCRP1, PDRG1, ELAVL2, ZC3H11B, UNC13A, TMA7, ADGRB2, TDRD5, SOCS3, PANK1, POP1, HFM1, NLRC5, NLN, LAMB4, B4GALNT3, BCDIN3D, TMEM14A, ENTREP3, RBM11, IKZF3, GCSH, IRX5, ESPL1, OVOL2, KIRREL1, RNF180, IQGAP3
